Source: Rummagene, which extracts columns of genes from supplementary tables. Genes are given as human symbols even where the study used another organism, and not in the table's order.

Genes (9): REG3G SERPINF1 PRR21 FEZ1 FRMD1 ANXA8 ACAT2 ANKRD30BL GAPDH
Column: MI2019-8697257.nxml--Name
Caption: with controls. The top 10 most significant up- and downregulated mRNAs are shown in **Table 5**  The top 10 most significant up- and downregulated mRNAsPRR21REG3GACAT2PIGWRBM19RPL27AATF5ADI1UBAP2L

Genes (8): G0S2 TXNIP SERPINF1 FRMD1 CRABP2 FEZ1 CDA PADI2
Column: MI2019-8697257.nxml--Gene_symbol
Caption: with controls. The top 10 most significant up- and downregulated mRNAs are shown in **Table 5**  The top 10 most significant up- and downregulated mRNAsPRR21REG3GACAT2PIGWRBM19RPL27AATF5ADI1UBAP2L

Genes (9): RBM19 ACAT2 PIGW UBAP2L REG3G RPL27A ADI1 ATF5 PRR21
Column: MI2019-8697257.nxml--Unnamed_4
Caption: with controls. The top 10 most significant up- and downregulated mRNAs are shown in **Table 5**  The top 10 most significant up- and downregulated mRNAsPRR21REG3GACAT2PIGWRBM19RPL27AATF5ADI1UBAP2L

Paper: PMC6501185
